Paper: PMC9084524
Gene lists read by software from the paper's tables and supplementary files (Rummagene). Names were converted to human gene symbols, whatever the organism studied; row order is not kept.

Column: pbio.3001615.s026.xlsx-S1C-Splicing_factor_expression_in_human_placenta_vs_other_tissues; pbio.3001615.s013.xlsx-Supplementary_Table_3-GENE
Caption: and opossum (Md) (F). The numerical data underlying this figure can be found in **S1 Data**  Excel spreadsheet containing the underlying numerical data for Figs 1A, 1B, 1C, 1E, 1F, 2C, 2G, 2H, 2I, 2J, 3A, 3C, 3D, 3E, 3F, 3G, 4C, 4D, 4H, 4I, 4J, 4K, 5A, 5B, 5C and 5D and S1B, S1C, S1D, S1E, S2E, S2F, S3D, S4, S5B, S5C, S5D, S5E, S5F, S5G, S5H, S5I, S5J, S6B, S7C, S7D, S8C, S8D, S8E, S9A, S9B, and S9C Figs.(XLSX)  Click here for additional data file
Genes (164): PRPF38B, SNRPD1, SRSF2, SCAF11, SNRPA1, LSM5, RBM17, FUBP3, PRPF40B, RALY, SRRM1, PRPF6, PTBP1, PUF60, PRPF3, HNRNPH3, KHDRBS1, LSM6, NELFE, TIAL1, HNRNPA0, LSM7, SNRNP70, SF3A2, SF1, CWC15, RBMS2, HNRNPC, RBMS1, LUC7L, RBPMS, FUBP1, HNRNPUL1, RBM4, QKI, MSI2, U2AF1, SMNDC1, SRRM2, SFPQ, RBM34, HNRNPH1, PRPF4, SART3, BUD13, SRPK1, CLASRP, SNRPB2, SRSF11, CWC25, PTBP3, ELAVL1, HNRNPH2, RBFOX2, PCBP4, CPSF6, MBNL2, HNRNPD, SNRPC, KHSRP, ESRP2, SLU7, HNRNPAB, U2AF2, LSM10, RBM39, SFSWAP, RBMX2, BUD31, GRSF1, EWSR1, PRPF8, RBM3, PRPF19, LUC7L3, SNRPB, SNRNP40, SRSF9, TRA2A, SYF2, RNPS1, PNISR, RBM5, SF3B2, CPSF7, PCBP1, SNIP1, RBM26, SNRNP27, RAVER1, PRPF38A, SRSF5, UHMK1, SF3A1, SRSF1, BCLAF1, SRPK2, HNRNPR, MBNL1, RBM18, CELF1, LSM3, SNRPF, RBM33, SCAF1, RBM25, LSM4, AQR, SF3B4, SRSF3, SART1, RBM41, SRSF4, U2SURP, LSM8, LSM1, ARGLU1, SCAF4, SNRPE, RBM15, MAGOH, PCBP2, HNRNPK, NAA38, PRP4K, HNRNPL, BCAS2, RBM14, HNRNPM, SF3B3, SNRNP200, MBNL3, SRSF6, SRSF7, SF3B1, SCAF8, LSM2, PSIP1, SRSF10, RBM27, PRPF40A, HNRNPLL, SNRPD3, HNRNPF, RBM10, TRA2B, RBM42, HNRNPA2B1, RBM4B, PRPF18, SMU1, RBMS3, FUS, SREK1, SF3A3, RNPC3, RBM6, TIA1, RBM22, HNRNPA1, RBM19, ESRP1, RBM38, RBM47

Column: pbio.3001615.s023.xlsx-Supplementary_Table_13-Human_ID
Caption: opossum, when available. All studied splicing factors for the 4 species are listed in **S13 Table**  Splicing regulators.List of 197 splicing regulators used in this study and Ensembl IDs for one-to-one orthologs in human, mouse, cow and opossum.(XLSX)  Click here for additional data file
Genes (196): BICC1, HNRNPUL1, SNRPD3, SREK1, SF3B3, SNIP1, UHMK1, FUBP1, SLU7, U2AF2, CELF6, SNRPB, SRSF12, PSIP1, MBNL2, SRRM2, RBMS1, RBFOX3, LSM6, SF3B4, KHDRBS3, SCAF4, SRPK3, RBM19, HNRNPAB, CELF4, RBM3, SF3A2, ELAVL1, CELF2, SNRNP48, SRRM1, SRSF5, MBNL3, PTBP3, HNRNPL, HNRNPH3, RBM28, U2AF1, FUBP3, SNRNP27, TRA2A, GRSF1, SRSF4, SART1, NOVA1, RAVER2, RBM41, SNRNP200, SF3A3, HNRNPH1, ESRP1, CELF3, RBM22, NAA38, SF1, SRSF10, SCAF8, SRRM3, ELAVL2, SRSF11, LSM3, NOVA2, RBM27, ARGLU1, LSM8, SF3A1, SRSF2, SRSF6, PCBP2, PRPF38B, TRA2B, PRPF40B, LSM1, KHDRBS1, PRPF19, MBNL1, EWSR1, RBM24, RBM20, PCBP3, LUC7L3, LUC7L, RALY, SCAF11, SF3B2, AQR, RBM42, SRSF9, RBFOX2, SFSWAP, HNRNPK, RBPMS2, QKI, RBM5, CWC25, RBM25, CELF5, RBFOX1, HNRNPM, LSM5, RBM39, RBM33, NELFE, SNRPD1, RBMS3, RBM45, SNRPA1, RNPC3, SNRPF, HNRNPA2B1, SNRPB2, RBM17, SNRPE, LSM7, RBM12, PUF60, RBM10, MSI1, CLASRP, SRPK2, RBM15, RBM47, PNISR, CPSF6, PTBP1, SRSF3, SNRNP40, HNRNPH2, HNRNPD, RBM14, SMU1, SRPK1, FUS, ELAVL4, SRRM4, BCAS2, SMNDC1, LSM2, SCAF1, HNRNPLL, RNPS1, SF3B1, HNRNPC, TIAL1, RBMS2, PRPF38A, SART3, BCLAF1, PCBP1, TIA1, PRP4K, KHSRP, SNRNP70, PRPF8, MAGOH, HNRNPR, RBM6, RBPMS, ELAVL3, PRPF6, RBM34, PRPF3, HNRNPA1, PCBP4, MSI2, PTBP2, HNRNPF, RBMX2, CWC15, BUD13, SRSF7, SNRNP25, PRPF18, RAVER1, CELF1, SRSF1, KHDRBS2, PRPF40A, RBM38, RBM4, SYF2, RBM4B, SFPQ, LSM4, CPSF7, U2SURP, RALYL, BUD31, RBM26, LSM10, RBM18, ESRP2, HNRNPA0, SNRPC, PRPF4

Column: pbio.3001615.s013.xlsx-Supplementary_Table_3-NAME
Caption: alongside very low levels of expression in nonplacental tissues (Fig 1F, S1C–S1E Fig, S1, **S3**)  Human splicing factors enriched in placenta.log2 FC between placenta and nonplacental tissues and expression (log10TPM) in the placenta tissue is provided for human splicing factors with an expression in placenta of TPM ≥ 10. FC, fold change; TPM, transcript per million.(XLSX)  Click here for additional data file
Genes (163): SRPK2, SRSF3, KHDRBS1, BUD31, SNRPB2, SCAF1, RBM10, ESRP1, HNRNPH2, HNRNPL, SMNDC1, SNIP1, RBMS1, SF3A1, LSM10, SCAF11, MBNL1, LSM4, CPSF7, PCBP1, PUF60, SF3B2, BCAS2, PRPF40A, ELAVL1, PRP4K, ARGLU1, RBM26, PRPF38B, CWC15, HNRNPAB, RBM41, SLU7, U2AF2, SF3A2, SFPQ, SNRNP200, SFSWAP, RBM25, SRSF1, SNRPD1, HNRNPLL, TRA2A, PRPF6, LSM5, RBM38, BCLAF1, RBM22, RBM47, RBFOX2, LSM3, MAGOH, TIAL1, SRRM2, SART3, PRPF38A, RBM5, PSIP1, RBM18, SNRPC, SF3A3, LSM2, LUC7L3, FUS, BUD13, SNRPA1, RNPC3, SNRPE, PRPF40B, SRSF11, RBM15, HNRNPC, AQR, SNRPB, RBM33, SREK1, SF1, SMU1, PRPF3, LUC7L, CELF1, RBM27, CWC25, RBM14, SRSF5, SRSF6, NAA38, PRPF19, TRA2B, RNPS1, U2AF1, HNRNPA0, PTBP1, SRSF9, RBM39, PCBP2, SNRNP70, SF3B3, ESRP2, HNRNPA1, GRSF1, HNRNPF, MBNL3, RBPMS, PTBP3, CLASRP, SRSF10, SNRPD3, EWSR1, U2SURP, SRPK1, SCAF8, HNRNPM, HNRNPH3, HNRNPD, FUBP3, SCAF4, HNRNPA2B1, LSM7, QKI, RBM17, SART1, RBMS3, RAVER1, SNRPF, SF3B1, MBNL2, HNRNPR, UHMK1, PNISR, HNRNPK, MSI2, RBM19, FUBP1, RBM3, LSM1, RBM4, SNRNP27, TIA1, PRPF18, PCBP4, SRRM1, PRPF4, NELFE, HNRNPH1, RBMX2, RBM42, SRSF7, PRPF8, SF3B4, RALY, RBM6, RBM34, RBM4B, SRSF2, LSM6, SYF2, SNRNP40, KHSRP, HNRNPUL1, SRSF4, CPSF6, RBMS2

Column: pbio.3001615.s014.xlsx-Supplementary_Table_4-NAME
Caption: low levels of expression in nonplacental tissues (Fig 1F, S1C–S1E Fig, S1, S3, and **S4**)  Cow splicing factors enriched in placenta.log2 FC between placenta and nonplacental tissues and expression (log10TPM) in the placenta tissue is provided for cow splicing factors with an expression in placenta of TPM ≥ 10. FC, fold change; TPM, transcript per million.(XLSX)  Click here for additional data file
Genes (150): RBM25, SART3, PRPF3, PTBP3, HNRNPAB, RBFOX2, TRA2B, RBM4B, GRSF1, SNRPD3, SNRNP27, LSM1, RBM26, SRSF4, CLASRP, QKI, MBNL2, SNRPA1, RBM22, PUF60, SF3B3, SRSF11, RBM41, RBMS3, ARGLU1, BUD13, SRPK1, PNISR, SRSF3, BICC1, RBM39, SCAF11, NAA38, SMU1, SART1, SF1, SF3A2, PTBP1, PRPF18, SF3B1, RBMS1, RBM33, RBM28, PRPF40B, PRPF6, RBM47, RBM45, SNRPC, RBM38, SRRM1, RBPMS, SF3A3, RBM3, TIA1, SRSF7, LUC7L, SF3A1, KHSRP, PRPF4, CWC15, BCAS2, CPSF6, KHDRBS1, PCBP1, SF3B2, TRA2A, U2AF1, HNRNPLL, HNRNPH2, SRPK2, SCAF1, PSIP1, SNRNP25, HNRNPH3, SYF2, CELF1, PRP4K, U2SURP, PCBP3, FUBP3, SMNDC1, MBNL3, PRPF40A, NELFE, RBM42, CWC25, SFSWAP, PRPF38A, BCLAF1, SRSF2, KHDRBS3, LSM7, UHMK1, PRPF8, LSM6, SCAF8, AQR, HNRNPD, SNRNP40, LSM2, LSM4, HNRNPA1, SFPQ, HNRNPR, HNRNPA0, HNRNPL, CELF2, SRSF6, RBM18, SNRPB2, SRSF5, RBM5, SCAF4, U2AF2, SNRNP200, CPSF7, BUD31, RBM6, RBM19, LUC7L3, LSM3, SNRPF, RBM7, RNPC3, SNRNP48, SRSF1, MSI2, LSM10, PCBP2, RBMS2, HNRNPH1, ELAVL1, SRRM2, RBM14, SLU7, PTBP2, PRPF19, RALY, FUS, EWSR1, RBM15, RBM27, RBM10, PCBP4, RBM12, RAVER2, TIAL1, SNIP1, LSM5, MBNL1
